Source: Rummagene, which extracts columns of genes from supplementary tables. Genes are given as human symbols even where the study used another organism, and not in the table's order.

Genes (35): ACIN1 BCLAF1 BRD9 CCNL1 CLASRP DDX46 EIF4A2 EZH2 FANCI FLNA HNRNPDL MED13 MLLT10 MON2 NONO PABPC4 PFDN5 PLEKHB2 PRC1 RBM25 RBM39 RBM41 SETD5 SF1 SPTA1 SRRM1 SRSF11 STAT2 SUPT5H TMEM214 TMEM218 UBR4 WAC XPO1 XPO6
Column: 41467_2022_31155_MOESM6_ESM.xlsx-SE-Supplementary_Data_4_Splicing_events_directly_bound_by_RBM17_Related_to_Figure_3; 41467_2022_31155_MOESM6_ESM.xlsx-SE-Unnamed_1
Caption: these interactions, we analyzed a published ENCODE RNA-seq dataset of shRBM17 (GSE88633) vs Control (GSE880**4**)  Supplementary Data 4

Genes (27): AKAP8L AUP1 CAPN2 CDK16 CDK5RAP3 CENPT DDX39A DKC1 EML3 FANCI GIGYF1 HDAC6 HNRNPH1 ISYNA1 NUDT17 PAN2 PI4KA PPP4C RBM25 RBM39 SMARCC2 SPG7 SRRM1 TOP3B U2AF1 USP20 ZSWIM8
Column: 41467_2022_31155_MOESM6_ESM.xlsx-RI-GeneID; 41467_2022_31155_MOESM6_ESM.xlsx-RI-geneSymbol
Caption: these interactions, we analyzed a published ENCODE RNA-seq dataset of shRBM17 (GSE88633) vs Control (GSE880**4**)  Supplementary Data 4

Genes (5): CCNL1 CDK5RAP3 HNRNPH1 ISYNA1 NPEPPS
Column: 41467_2022_31155_MOESM6_ESM.xlsx-A5SS-GeneID; 41467_2022_31155_MOESM6_ESM.xlsx-A5SS-geneSymbol
Caption: these interactions, we analyzed a published ENCODE RNA-seq dataset of shRBM17 (GSE88633) vs Control (GSE880**4**)  Supplementary Data 4

Genes (61): ACIN1 AP1G2 AUP1 BCLAF1 BRD9 CAPN2 CCNL1 CDK16 CDK5RAP3 CENPT CLASRP DDX39A DDX3X DDX46 DKC1 EIF3B EIF4A2 EML3 EZH2 FANCI FLNA GIGYF1 HDAC6 HNRNPDL HNRNPH1 ISYNA1 MED13 MED23 MLLT10 MON2 NKTR NONO NPEPPS PABPC4 PABPN1 PAN2 PFDN5 PI4KA PLEKHB2 PPP4C PRC1 PTOV1 RBM25 RBM39 RBM41 SETD5 SF1 SMARCC2 SPG7 SRRM1 STAT2 SUPT5H TMEM214 TOP3B U2AF1 UBR4 USP20 WAC XPO1 XPO6 ZSWIM8
Column: 41467_2022_31155_MOESM6_ESM.xlsx-Overlapped_eclip-Gene_ID
Caption: these interactions, we analyzed a published ENCODE RNA-seq dataset of shRBM17 (GSE88633) vs Control (GSE880**4**)  Supplementary Data 4

Genes (627): ABCB6 ABHD2 ABHD6 ACAA1 ACHE ACIN1 ACOT8 ACSM1 ACYP1 ADAT1 ADD3 ADGRD1 ADGRL1 AGO3 AGPAT2 AGPAT3 AGTPBP1 AHCTF1 AKT2 ALDH2 ALDH4A1 AMZ2 ANAPC1 ANAPC16 ANKRD36 ANKRD36B ANKRD62 AP1G1 AP2B1 AP2M1 AP5Z1 APC APTX ARFGAP2 ARGLU1 ARHGAP6 ARHGEF1 ARHGEF40 ARID4A ARIH2 ASAH2B ASCC2 ASXL1 ATAT1 ATG13 ATG4D ATP13A3 ATP2C1 ATP5PO ATP7B ATPSCKMT ATR ATXN2L AXL BAG6 BAIAP2 BAIAP3 BANP BAZ2B BCAP29 BCL2L11 BCL7B BCLAF1 BICDL1 BMAL1 BRD9 BROX BTBD8 BTNL9 C11orf52 C14orf93 C3orf18 C4orf33 C5orf34 CA1 CAPRIN2 CARD8 CASZ1 CATSPER2 CATSPERB CBLL1 CBR4 CCDC150 CCDC163 CCDC66 CCDC91 CCDC92 CCNDBP1 CCNJ CCNK CCNL1 CCS CD22 CDC42BPA CDKAL1 CDNF CDR2 CENPE CENPK CEP41 CEP85L CFAP119 CHD1L CHD6 CHEK2 CIP2A CISD2 CLASP1 CLASRP CLEC2D CLNS1A CMC2 CNOT10 CNOT2 CNOT9 COPG1 COPS7B COX6B2 CRCP CREM CRTC1 CSAD CSNK1G3 CSNK2A1 CSNK2A2 CTBP2 CUL1 CYBC1 CYLD D2HGDH DAG1 DAP3 DCAF5 DCTN2 DCUN1D4 DDIAS DDX46 DDX55 DDX60L DECR1 DENND4A DEPDC4 DHODH DICER1 DLD DMTN DNAH14 DNAI4 DNHD1 DNM2 DOLPP1 DPF1 DPH2 DROSHA DYNLL1 DYRK1B ECHDC1 EFCAB11 EHBP1 EI24 EIF2AK4 EIF2D EIF4A2 EIF4B EIF4H EIF5A2 ELF2 ELK4 ELOC ELP2 EMID1 ENPP3 ENTPD5 EPB41 EPHX2 ERCC1 ERCC6L2 ERI1 ERP29 ESRRB EXOC2 EXOG EXOSC9 EZH2 FAM227B FANCI FCHSD1 FES FGF18 FKBP1B FLNA FN3KRP FRMD4A FSD1L FUCA2 FUZ FYRD1 GAB1 GABRE GALE GALK2 GALNT11 GANAB GAPVD1 GAS6 GCFC2 GET1 GFAP GGACT GIN1 GIPR GLA GOLGA6L9 GOLIM4 GORASP1 GRB10 GRK3 GSK3B GSS GYG2 HAGHL HELQ HEMK2 HEXIM2 HMGN1 HMGXB3 HNRNPDL HNRNPLL HSF4 IARS1 IDE IDH3A IFNAR2-IL10RB IFT172 IFT54 IGHMBP2 IL15RA IL18RAP IL9R IMMP1L ING3 INTS11 INTS14 IP6K2 IQCH IQCK IRF3 ITGB3BP ITGB7 ITIH5 KANSL3 KATNIP KCNC4 KCTD7 KDM1B KIAA0753 KIAA1191 KLHL13 KLHL24 KLRG1 KMT5C KNL1 KPNA1 KYAT1 L3MBTL3 LARP4 LETMD1 LIAS LMO2 LOC400499 LPGAT1 LRATD1 LRRC23 LRRC27 LRRFIP1 LRRFIP2 LTAP1 LTBP4 LVRN LYSMD4 MACROH2A1 MADD MAP2K5 MAP3K8 MAX MCM9 MCRIP2 MCUR1 MED13 MED24 MELK METTL22 METTL26 MFF MFSD2B MGA MGST1 MINK1 MKI67 MLKL MLLT10 MLLT3 MOCS1 MON2 MPZL1 MRM3 MRNIP MRPL22 MRPL33 MRPL52 MRPS18C MS4A3 MTMR2 MTURN MUC19 MYEF2 N4BP2 N4BP2L2 NAA40 NAF1 NAGPA NASP NBPF26 NCR1 NDRG2 NDUFV3 NEDD1 NEDD8 NEDD8-MDP1 NFATC3 NFE2 NIPA2 NLGN3 NLRP1 NOL8 NONO NOSTRIN NOTCH4 NPL NQO2 NRL NSD2 NSRP1 NT5C NT5C3A NT5DC3 NTAN1 NUDCD3 NUP42 NVL NXPE3 OBSCN ODR4 OPA1 ORC3 OSBPL3 OXR1 PABPC4 PAFAH2 PAK4 PAQR3 PARD3 PARL PAXIP1 PBRM1 PCBD2 PCBP2 PCGF3 PCNX3 PCSK7 PDCD2L PDCD4 PDLIM7 PDPR PEX2 PEX6 PFDN5 PFKM PHACTR4 PHC3 PHF20L1 PHF21A PHF7 PHYHD1 PHYKPL PICALM PIERCE1 PIGB PIGC PIGF PIGG PIGH PIKFYVE PIP4K2C PITPNM2 PLEKHG2 PLEKHH1 PLTP POFUT2 POFUT3 POGZ POLG2 POLI PORCN PPARGC1B PPFIA4 PPFIBP1 PPIL3 PPP3CC PPP4R1 PRDM15 PRDM9 PRKAB2 PRKX PRMT2 PRMT7 PRPSAP2 PRRC2C PRUNE1 PSAP PSMD6 PSMG4 PSPC1 PSPH PTGES3L-AARSD1 PTPRC PTPRS PUF60 PUM2 QSOX2 R3HDM1 RABGAP1 RABGAP1L RABL2A RABL3 RACGAP1 RAD17 RAD21L1 RANBP3 RBL1 RBM39 RBM41 RERE RFC2 RFXANK RHBDD1 RHCE RIDA RNF146 RNF185 RNF217 RO60 RPL26 RPS24 RPS6KA5 RPTOR RSL1D1 RSRC2 RTF2 RUSF1 RUVBL1 SACK1A SARS2 SCAF11 SCFD1 SCN9A SCRIB SEC31A SECISBP2 SEMA4B SEPTIN2 SEPTIN6 SERPINB6 SETD5 SF1 SF3A3 SFMBT1 SFT2D2 SH3YL1 SKA2 SKP1 SKP2 SLC24A1 SLC27A5 SLC30A6 SLC35B3 SLC35D2 SLC35D4 SLC35F2 SLC35F5 SLC38A12 SLC66A2 SLC9B1 SLTM SMARCA4 SMARCE1 SMN2 SMTN SMUG1 SMURF2 SNX14 SNX15 SNX17 SP2 SPDL1 SPOP SPTA1 SRP72 SRRM1 SRSF11 SS18 SSX3 ST3GAL3 ST3GAL5 ST7L STARD3NL STAT2 STX16 SUGCT SUMF2 SUPT5H SYCP2 SYTL4 TAF6 TASOR2 TASP1 TBCD TBL1XR1 TCF12 TFPI TJAP1 TMBIM6 TMCC1 TMEM126B TMEM145 TMEM14B TMEM14C TMEM175 TMEM214 TMEM218 TMEM230 TMEM254 TMEM267 TMEM44 TMOD4 TNK2 TOP6BL TPD52L1 TPP2 TPRA1 TRAPPC2 TRIM39 TRIM5 TRMT1 TRMT61B TRNT1 TSC22D2 TSC22D4 TSEN15 TSFM TSKS TSLIG1 TSTD2 TTC23 TUSC3 UBE2B UBE2I UBIAD1 UBN2 UBR3 UBR4 UBXN11 UCHL5 ULK4 UPF3A USP25 USP4 USP40 USP54 VEZT VPS29 VWDE WAC WARS1 WASHC3 WBP1 WDFY3 WWC2 XIAP XNDC1N XPO1 XPO6 XRRA1 YARS1 YIPF1 YPEL4 ZBTB49 ZC3H14 ZDHHC11 ZDHHC3 ZFYVE19 ZFYVE28 ZKSCAN3 ZMYM6 ZNF136 ZNF211 ZNF223 ZNF283 ZNF320 ZNF395 ZNF41 ZNF417 ZNF433 ZNF44 ZNF440 ZNF451 ZNF559 ZNF559-ZNF177 ZNF585A ZNF653 ZNF654 ZNF655 ZNF671 ZNF707 ZNG1F ZSCAN30 ZXDC
Column: 41467_2022_31155_MOESM5_ESM.xlsx-CE-Supplementary_Data_3_Differentially_spliced_events_in_K562_cells_treated_with_shRBM17_versus_control_shscramble_Related_to_Figure_3
Caption: functional consequences of these interactions, we analyzed a published ENCODE RNA-seq dataset of shRBM17 (GSE886**3**)  Supplementary Data 3

Genes (626): ABCB6 ABHD2 ABHD6 ACAA1 ACHE ACIN1 ACOT8 ACSM1 ACYP1 ADAT1 ADD3 ADGRD1 ADGRL1 AGO3 AGPAT2 AGPAT3 AGTPBP1 AHCTF1 AKT2 ALDH2 ALDH4A1 AMZ2 ANAPC1 ANAPC16 ANKRD36 ANKRD36B ANKRD62 AP1G1 AP2B1 AP2M1 AP5Z1 APC APTX ARFGAP2 ARGLU1 ARHGAP6 ARHGEF1 ARHGEF40 ARID4A ARIH2 ASAH2B ASCC2 ASXL1 ATAT1 ATG13 ATG4D ATP13A3 ATP2C1 ATP5PO ATP7B ATPSCKMT ATR ATXN2L AXL BAG6 BAIAP2 BAIAP3 BANP BAZ2B BCAP29 BCL2L11 BCL7B BCLAF1 BICDL1 BMAL1 BOLA2-SMG1P6 BRD9 BROX BTBD8 BTNL9 C11orf52 C14orf93 C3orf18 C4orf33 C5orf34 CA1 CAPRIN2 CARD8 CASZ1 CATSPER2 CATSPERB CBLL1 CBR4 CCDC150 CCDC163 CCDC66 CCDC91 CCDC92 CCNDBP1 CCNJ CCNK CCNL1 CCS CD22 CDC42BPA CDKAL1 CDNF CDR2 CENPE CENPK CEP41 CEP85L CFAP119 CHD1L CHD6 CHEK2 CIP2A CISD2 CLASP1 CLASRP CLEC2D CLNS1A CMC2 CNOT10 CNOT2 CNOT9 COPG1 COPS7B COX6B2 CRCP CREM CRTC1 CSAD CSNK1G3 CSNK2A1 CSNK2A2 CTBP2 CUL1 CYBC1 CYLD D2HGDH DAG1 DAP3 DCAF5 DCTN2 DCUN1D4 DDIAS DDX46 DDX55 DDX60L DECR1 DENND4A DEPDC4 DHODH DICER1 DLD DMTN DNAH14 DNAI4 DNHD1 DNM2 DOLPP1 DPF1 DPH2 DROSHA DYNLL1 DYRK1B ECHDC1 EFCAB11 EHBP1 EI24 EIF2AK4 EIF2D EIF4A2 EIF4B EIF4H EIF5A2 ELF2 ELK4 ELOC ELP2 EMID1 ENPP3 ENTPD5 EPB41 EPHX2 ERCC1 ERCC6L2 ERI1 ERP29 ESRRB EXOC2 EXOG EXOSC9 EZH2 FAM227B FANCI FCHSD1 FES FGF18 FKBP1B FLNA FN3KRP FRMD4A FSD1L FUCA2 FUZ FYRD1 GAB1 GABRE GALE GALK2 GALNT11 GANAB GAPVD1 GAS6 GCFC2 GET1 GFAP GGACT GIN1 GIPR GLA GOLGA6L9 GOLIM4 GORASP1 GRB10 GRK3 GSK3B GSS GYG2 HAGHL HELQ HEMK2 HEXIM2 HMGN1 HMGXB3 HNRNPDL HNRNPLL HSF4 IARS1 IDE IDH3A IFT172 IFT54 IGHMBP2 IL15RA IL18RAP IL9R IMMP1L ING3 INTS11 INTS14 IP6K2 IQCH IQCK IRF3 ITGB3BP ITGB7 ITIH5 KANSL3 KATNIP KCNC4 KCTD7 KDM1B KIAA0753 KIAA1191 KLHL13 KLHL24 KLRG1 KMT5C KNL1 KPNA1 KYAT1 L3MBTL3 LARP4 LETMD1 LIAS LMO2 LPGAT1 LRATD1 LRRC23 LRRC27 LRRFIP1 LRRFIP2 LTAP1 LTBP4 LVRN LYSMD4 MACROH2A1 MADD MAP2K5 MAP3K8 MAX MCM9 MCRIP2 MCUR1 MED13 MED24 MELK METTL22 METTL26 MFF MFSD2B MGA MGST1 MINK1 MKI67 MLKL MLLT10 MLLT3 MOCS1 MON2 MPZL1 MRM3 MRNIP MRPL22 MRPL33 MRPL52 MRPS18C MS4A3 MTMR2 MTURN MUC19 MYEF2 N4BP2 N4BP2L2 NAA40 NAF1 NAGPA NASP NBPF26 NCR1 NDRG2 NDUFV3 NEDD1 NEDD8 NEDD8-MDP1 NFATC3 NFE2 NIPA2 NLGN3 NLRP1 NOL8 NONO NOSTRIN NOTCH4 NPL NQO2 NRL NSD2 NSRP1 NT5C NT5C3A NT5DC3 NTAN1 NUDCD3 NUP42 NVL NXPE3 OBSCN ODR4 OPA1 ORC3 OSBPL3 OXR1 PABPC4 PAFAH2 PAK4 PAQR3 PARD3 PARL PAXIP1 PBRM1 PCBD2 PCBP2 PCGF3 PCNX3 PCSK7 PDCD2L PDCD4 PDLIM7 PDPR PEX2 PEX6 PFDN5 PFKM PHACTR4 PHC3 PHF20L1 PHF21A PHF7 PHYHD1 PHYKPL PICALM PIERCE1 PIGB PIGC PIGF PIGG PIGH PIKFYVE PIP4K2C PITPNM2 PLEKHG2 PLEKHH1 PLTP POFUT2 POFUT3 POGZ POLG2 POLI PORCN PPARGC1B PPFIA4 PPFIBP1 PPIL3 PPP3CC PPP4R1 PRDM15 PRDM9 PRKAB2 PRKX PRMT2 PRMT7 PRPSAP2 PRRC2C PRUNE1 PSAP PSMD6 PSMG4 PSPC1 PSPH PTGES3L-AARSD1 PTPRC PTPRS PUF60 PUM2 QSOX2 R3HDM1 RABGAP1 RABGAP1L RABL2A RABL3 RACGAP1 RAD17 RAD21L1 RANBP3 RBL1 RBM39 RBM41 RERE RFC2 RFXANK RHBDD1 RHCE RIDA RNF146 RNF185 RNF217 RO60 RPL26 RPS24 RPS6KA5 RPTOR RSL1D1 RSRC2 RTF2 RUSF1 RUVBL1 SACK1A SARS2 SCAF11 SCFD1 SCN9A SCRIB SEC31A SECISBP2 SEMA4B SEPTIN2 SEPTIN6 SERPINB6 SETD5 SF1 SF3A3 SFMBT1 SFT2D2 SH3YL1 SKA2 SKP1 SKP2 SLC24A1 SLC27A5 SLC30A6 SLC35B3 SLC35D2 SLC35D4 SLC35F2 SLC35F5 SLC38A12 SLC66A2 SLC9B1 SLTM SMARCA4 SMARCE1 SMN2 SMTN SMUG1 SMURF2 SNX14 SNX15 SNX17 SP2 SPDL1 SPOP SPTA1 SRP72 SRRM1 SRSF11 SS18 SSX3 ST3GAL3 ST3GAL5 ST7L STARD3NL STAT2 STX16 SUGCT SUMF2 SUPT5H SYCP2 SYTL4 TAF6 TASOR2 TASP1 TBC1D7 TBCD TBL1XR1 TCF12 TFPI TJAP1 TMBIM6 TMCC1 TMEM126B TMEM145 TMEM14B TMEM14C TMEM175 TMEM214 TMEM218 TMEM230 TMEM254 TMEM267 TMEM44 TMOD4 TNK2 TOP6BL TPD52L1 TPP2 TPRA1 TRAPPC2 TRIM39 TRIM5 TRMT1 TRMT61B TRNT1 TSC22D2 TSC22D4 TSEN15 TSFM TSKS TSLIG1 TSTD2 TTC23 TUSC3 UBE2B UBE2I UBIAD1 UBN2 UBR3 UBR4 UBXN11 UCHL5 ULK4 UPF3A USP25 USP4 USP40 USP54 VEZT VPS29 VWDE WAC WARS1 WASHC3 WBP1 WDFY3 WWC2 XIAP XPO1 XPO6 XRRA1 YARS1 YIPF1 YPEL4 ZBTB49 ZC3H14 ZDHHC11 ZDHHC3 ZFYVE19 ZFYVE28 ZKSCAN3 ZMYM6 ZNF136 ZNF211 ZNF223 ZNF283 ZNF320 ZNF395 ZNF41 ZNF417 ZNF433 ZNF44 ZNF440 ZNF451 ZNF559 ZNF559-ZNF177 ZNF585A ZNF653 ZNF654 ZNF655 ZNF671 ZNF707 ZNG1F ZSCAN30 ZXDC
Column: 41467_2022_31155_MOESM5_ESM.xlsx-CE-Unnamed_1
Caption: functional consequences of these interactions, we analyzed a published ENCODE RNA-seq dataset of shRBM17 (GSE886**3**)  Supplementary Data 3

Genes (211): ABCA2 ACAA1 ADCY6 AKAP8L AKR1B1 ALDH3B1 AMT ANKRD13D AP1G1 AP3D1 APOL3 ARAP1 ARAP3 ARFRP1 ARHGEF1 ARHGEF18 ARHGEF40 ARL6IP4 ARRDC1 ASXL1 ATG16L2 ATP13A1 ATP5MC1 ATP6V0B ATXN2L AUP1 BAP1 BBS1 BLTP2 BTN3A3 CAMKV CAPN2 CCDC14 CCDC183 CDCA2 CDCA3 CDK10 CDK16 CDK5RAP3 CENPT CERT1 CFAP298-TCP10L CFB CLK1 COQ6 CORO1A CPA5 CPNE1 CTDNEP1 CTNNB1 CTSA CYB5R1 DAPK1 DDX39A DDX52 DDX55 DHRS1 DKC1 DNHD1 DPH7 DPY19L3 DRG2 DXO EEIG1 EFCAB12 EIF3B EMD EML3 ENDOV EXOC7 EXOSC9 F12 FAM3A FANCI FCGR2B FUT1 GCDH GIGYF1 GMFG GPS2 GRB7 HADH HAGHL HDAC6 HDAC7 HNRNPH1 IDH3B IL13 IL17RC ING4 ISYNA1 ITGA2B KCNN4 KLC2 KLHDC4 LAG3 LZTR1 MANSC1 MAP4K2 MAPKBP1 MARS1 MCF2L2 MDK METTL17 MFSD8 MINK1 MLKL MPV17 MRRF MSH5 MYO9B MYRF NBEAL2 NDUFS7 NECAP1 NIT2 NKTR NOL8 NPHP3 NUDT17 ORC2 OSBPL7 OVGP1 P2RX1 PAN2 PDHB PELP1 PGAP1 PI4KA PIAS3 PLCD1 PLXNB1 POGZ POLD1 POLG POLM POMZP3 PPM1M PSMD11 PSME2 PSRC1 QTRT1 RABL6 RAD54L2 RASGRP4 RBM25 RCHY1 RELL2 RELT REX1BD RNF126 RPAIN RPL13A RPL17 RPL38 SEC13 SELENBP1 SEMA3B SERHL2 SGK1 SIRT6 SLC35H1 SLC5A6 SMARCB1 SMTN SNRPE SNX22 SPAG7 SPG7 SPIN3 SRRM1 STARD9 STAT6 SUPT7L SYNE3 SZT2 TAFAZZIN TDG TJAP1 TLE2 TMEM147 TMEM175 TMEM208 TMEM41B TMEM80 TMEM91 TMEM94 TOP3B TPP1 TRAF5 TRPV6 TSC2 TSEN2 TSLIG2 TTC31 U2AF1 UBXN4 UNC13D USP20 WHRN XPOT ZBTB17 ZC3H11A ZDHHC13 ZNF160 ZNF266 ZNF655 ZSCAN25 ZSWIM7 ZSWIM8 ZWINT
Column: 41467_2022_31155_MOESM5_ESM.xlsx-RI-GeneID
Caption: functional consequences of these interactions, we analyzed a published ENCODE RNA-seq dataset of shRBM17 (GSE886**3**)  Supplementary Data 3

Genes (210): ABCA2 ACAA1 ADCY6 AKAP8L AKR1B1 ALDH3B1 AMT ANKRD13D AP1G1 AP3D1 APOL3 ARAP1 ARAP3 ARFRP1 ARHGEF1 ARHGEF18 ARHGEF40 ARL6IP4 ARRDC1 ASXL1 ATG16L2 ATP13A1 ATP5MC1 ATP6V0B ATXN2L AUP1 BAP1 BBS1 BLTP2 BTN3A3 CAMKV CAPN2 CCDC14 CCDC183 CDCA2 CDCA3 CDK10 CDK16 CDK5RAP3 CENPT CERT1 CFAP298-TCP10L CFB CLK1 COQ6 CORO1A CPA5 CPNE1 CTDNEP1 CTNNB1 CTSA CYB5R1 DAPK1 DDX39A DDX52 DDX55 DHRS1 DKC1 DNHD1 DPH7 DPY19L3 DRG2 DXO EEIG1 EFCAB12 EIF3B EMD EML3 ENDOV EXOC7 EXOSC9 F12 FAM3A FANCI FCGR2B FUT1 GCDH GIGYF1 GMFG GPS2 GRB7 HADH HAGHL HDAC6 HDAC7 HNRNPH1 IDH3B IL13 IL17RC ING4 ISYNA1 ITGA2B KCNN4 KLC2 KLHDC4 LAG3 LZTR1 MANSC1 MAP4K2 MAPKBP1 MARS1 MCF2L2 MDK METTL17 MFSD8 MINK1 MLKL MPV17 MRRF MSH5 MYO9B MYRF NBEAL2 NDUFS7 NECAP1 NIT2 NKTR NOL8 NPHP3 NUDT17 ORC2 OSBPL7 OVGP1 P2RX1 PAN2 PDHB PELP1 PGAP1 PI4KA PIAS3 PLCD1 PLXNB1 POGZ POLD1 POLG POLM POMZP3 PPM1M PSMD11 PSME2 PSRC1 QTRT1 RABL6 RAD54L2 RASGRP4 RBM25 RCHY1 RELL2 RELT REX1BD RNF126 RPAIN RPL13A RPL17 RPL38 SEC13 SELENBP1 SEMA3B SERHL2 SGK1 SIRT6 SLC35H1 SLC5A6 SMARCB1 SMTN SNRPE SNX22 SPAG7 SPG7 SPIN3 SRRM1 STARD9 STAT6 SUPT7L SYNE3 SZT2 TDG TJAP1 TLE2 TMEM147 TMEM175 TMEM208 TMEM41B TMEM80 TMEM91 TMEM94 TOP3B TPP1 TRAF5 TRPV6 TSC2 TSEN2 TSLIG2 TTC31 U2AF1 UBXN4 UNC13D USP20 WHRN XPOT ZBTB17 ZC3H11A ZDHHC13 ZNF160 ZNF266 ZNF655 ZSCAN25 ZSWIM7 ZSWIM8 ZWINT
Column: 41467_2022_31155_MOESM5_ESM.xlsx-RI-geneSymbol
Caption: functional consequences of these interactions, we analyzed a published ENCODE RNA-seq dataset of shRBM17 (GSE886**3**)  Supplementary Data 3

Genes (107): ALKBH8 ANAPC5 AP1G2 APRT AREL1 ATP7B ATXN7L3 B4GALT3 BABAM1 BBIP1 BMAL1 BSDC1 CBARP CBY1 CDCA7L CDK13 CELF1 CENPA CLK4 COL18A1 COMMD3 COMT CYP3A5 DDX42 DENND4A DIAPH1 DNASE1 DNPEP DPM1 DRC4 DYRK1B EXOC7 FLT3LG GATAD2A GATD1 GEN1 GMFB GSS HDAC7 HDAC8 HSF4 INO80C IP6K2 KCTD15 KRT8 LRRC71 LTBR METTL17 MIB2 MINK1 MOK MSH5 MTCL1 NR6A1 NUSAP1 OCEL1 PAAF1 PEAK1 PHB2 PHC1 PHF21A PILRB PLD3 POLD2 POU6F1 PPARA PPP1R3F PRIMPOL PSRC1 PTOV1 RABGGTA RBM26 REX1BD RNF111 RNF8 SEC31A SERHL2 SIRT6 SLC16A4 SLC35H1 SLC38A6 SLTM SMARCA4 SMYD2 SMYD5 ST6GAL1 STAT2 STEAP1B STRADA SULT1A2 SYBU TCTN2 TDRD3 TLE2 TMEM120A TMEM91 TPP1 TRIM39 TSNARE1 U2AF1L4 VARS2 WDR75 YPEL4 ZC3H11A ZDHHC20 ZNF160 ZNF7
Column: 41467_2022_31155_MOESM5_ESM.xlsx-A3SS-GeneID
Caption: functional consequences of these interactions, we analyzed a published ENCODE RNA-seq dataset of shRBM17 (GSE886**3**)  Supplementary Data 3

Genes (108): ALKBH8 ANAPC5 AP1G2 APRT AREL1 ATP7B ATXN7L3 B4GALT3 BABAM1 BBIP1 BMAL1 BSDC1 CBARP CBY1 CDCA7L CDK13 CELF1 CENPA CLK4 COL18A1 COMMD3 COMT CYP3A5 DDX42 DENND4A DIAPH1 DNASE1 DNPEP DPM1 DRC4 DYRK1B EXOC7 FLT3LG GATAD2A GATD1 GEN1 GMFB GSS HDAC7 HDAC8 HSF4 INO80C IP6K2 KCTD15 KRT8 LRRC71 LTBR METTL17 MIB2 MINK1 MOK MSH5 MTCL1 NR6A1 NUSAP1 OCEL1 PAAF1 PEAK1 PHB2 PHC1 PHF21A PILRB PLD3 POLD2 POU6F1 PPARA PPP1R3F PRIMPOL PSRC1 PTOV1 RABGGTA RBM26 REX1BD RNF111 RNF8 SEC31A SERHL2 SIRT6 SLC16A4 SLC35H1 SLC38A6 SLTM SMARCA4 SMYD2 SMYD5 ST6GAL1 STAT2 STEAP1B STRADA SULT1A2 SYBU TBC1D7 TCTN2 TDRD3 TLE2 TMEM120A TMEM91 TPP1 TRIM39 TSNARE1 U2AF1L4 VARS2 WDR75 YPEL4 ZC3H11A ZDHHC20 ZNF160 ZNF7
Column: 41467_2022_31155_MOESM5_ESM.xlsx-A3SS-geneSymbol
Caption: functional consequences of these interactions, we analyzed a published ENCODE RNA-seq dataset of shRBM17 (GSE886**3**)  Supplementary Data 3

Paper: PMC9250932 (part 1 of 2)
